Paper: PMC9496060
Gene lists read by software from the paper's tables and supplementary files (Rummagene). Names were converted to human gene symbols, whatever the organism studied; row order is not kept.

Column: biomolecules-12-01189.nxml--SLC
Caption: acids [15,31,32] but ASCT2 (SLC1A5) is not found to be expressed in the cerebellum (**Table 2**)  Relative expression of different transporter genes in cerebellar regionEAAT3GLT-1GLASTASCT1ASCT2EAAT4EAAT5GAT1GLYT2PROTGLYT1GAT3BGT1GAT2ATB0+B0AT2NTT5NTT4B0AT3B0AT1SITCAT1CAT2CAT3CAT4LAT1yLAT2yLAT1LAT2b0+ATasc1xCTasc2AGT1TAT1VGLUT2VGLUT1VGLUT3AGC1AGC2GC2GC1VIAATPAT1PAT2PAT3PAT4SNAT1SNAT2SNAT3SNAT4SNAT5SNAT6SNAT7SNAT8SNAT9SNAT10SNAT11LAT3LAT4
Genes (8): SLC38A1, SLC38A2, SLC38A3, SLC43A2, SLC6A15, SLC6A17, SLC7A5, SLC7A8

Column: biomolecules-12-01189.nxml--Transporter_Molecule
Genes (6): LAT2, SLC38A1, SLC38A2, SLC38A3, SLC43A2, SLC6A17

Column: biomolecules-12-01189.nxml--Name
Genes (36): LAT2, SIT1, SLC17A6, SLC17A7, SLC17A8, SLC1A1, SLC1A2, SLC1A3, SLC1A4, SLC1A5, SLC1A6, SLC1A7, SLC25A18, SLC32A1, SLC36A2, SLC36A3, SLC36A4, SLC38A1, SLC38A10, SLC38A2, SLC38A3, SLC38A4, SLC38A5, SLC38A6, SLC38A7, SLC38A8, SLC38A9, SLC43A2, SLC6A1, SLC6A12, SLC6A16, SLC6A17, SLC6A7, SLC7A11, SLC7A3, SLC7A4
